Paper: PMC11347607
Source: Rummagene, which extracts columns of genes from supplementary tables. Genes are given as human symbols even where the study used another organism, and not in the table's order.

Column: 41467_2024_51496_MOESM1_ESM.pdf-0-Gene
Genes (27): IL18RAP TGFBR1 STAT2 IL6ST IL27RA IL2RB IL12RB1 FLT4 IL15RA STAT1 TNFRSF1B FLT1 IFNAR2 KDR IL12RB2 IFNAR1 IFNGR2 CD274 IL10RB IL10RA IFNGR1 TNFRSF1A IL18R1 TGFBR2 IL2RA PDCD1LG2 PDCD1

Column: 41467_2024_51496_MOESM1_ESM.pdf-1-Gene
Genes (9): OASL ISG20 ACTB IFNB1 IRF7 CMPK2 IFNA2 IFIT2 ISG15

Column: 41467_2024_51496_MOESM6_ESM.xlsx-Supplementary_Figure_4a-Unnamed_1
Genes (7): IL18RAP IL18R1 IL2RG IL10RA IL2RB IL10RB IL2RA

Column: 41467_2024_51496_MOESM6_ESM.xlsx-Supplementary_Figure_4a-Unnamed_25
Genes (6): IL12RB1 IL2RG IL21R IL6R IL6ST IL12RB2

Column: 41467_2024_51496_MOESM6_ESM.xlsx-Supplementary_Figure_4a-Unnamed_49
Genes (6): IL2RG IL2RB IL7R IL27RA IL6ST IL15RA

Column: 41467_2024_51496_MOESM6_ESM.xlsx-Supplementary_Figure_4b-Unnamed_1
Genes (8): KDR TGFBR1 FLT1 TNFRSF1A TNFRSF1B TGFBR3 TGFBR2 FLT4

Column: 41467_2024_51496_MOESM6_ESM.xlsx-Supplementary_Figure_6c-Unnamed_2
Genes (38): PARP12 IRF7 CMPK2 CASP1 NMI UBE2L6 TRIM25 GBP4 OGFR OASL IFIH1 RTP4 EPSTI1 DHX58 PNPT1 IFIT3 SP110 EIF2AK2 TRAFD1 ISG20 HERC6 BST2 ISG15 ADAR TDRD7 PARP14 IFI35 IFIT2 STAT2 MX1 DDX60 USP18 SAMD9L PSME2 CXCL10 RSAD2 TRIM21 TRIM14
